Gene lists read by software from the paper's tables and supplementary files (Rummagene). Names were converted to human gene symbols, whatever the organism studied; row order is not kept.

Genes (10): HMGB1, LPA, S100A1, S100A12, S100A13, S100A5, S100A6, S100A9, S100B, S100P
Column: fimmu-13-931473.nxml--Ligands
Caption: ligand involvement. Therefore, pharmacological strategies for targeting RAGE are largely focused on this domain. **Table 1**  A few major types of RAGE ligands and RAGE binding domainAGEsHMGB1S100BS100A1S100A5S100A6S100A9S100A12S100A13S100PLPAAβ oligomersAβ aggregates

Paper: PMC9373849
